Paper: PMC12120744
Source: Rummagene, which extracts columns of genes from supplementary tables. Genes are given as human symbols even where the study used another organism, and not in the table's order.

Column: ADVS-12-2408311-s001.xlsx-RNF112-associated_protein-Gene_Symbol
Genes (843): AATF, ABCF1, ABCF2, ABT1, ACIN1, ACTB, ACTL6A, ADAMTS6, AFF4, AGTPBP1, AHNAK, AKAP17A, ALB, ALKBH5, ALYREF, AMPD2, ANXA5, AP3D1, ARGLU1, ARHGAP11A, ARHGEF17, ARL6IP4, ARRB2, ASF1B, ASXL2, ATAD5, ATP10B, ATP5PB, ATP6V0A1, ATP6V0D1, BAP1, BAZ1B, BBX, BCAS2, BCCIP, BCLAF1, BLM, BMI1, BMS1, BOP1, BPTF, BRD2, BRD3, BRIX1, BRPF3, BUB3, BUD13, BUD23, BYSL, C11orf98, C1orf174, C1orf35, CAAP1, CACNA1E, CACTIN, CAPZA1, CAPZB, CBX2, CBX4, CBX6, CBX8, CCDC124, CCDC137, CCDC59, CCDC8, CCDC86, CCNK, CCNL1, CCNT1, CDC20, CDC27, CDC5L, CDC6, CDCA8, CDK11A, CDK12, CDK13, CDK9, CENATAC, CENPO, CENPP, CENPT, CENPU, CENPV, CEP170, CEP78, CFAP20, CHD3, CHD8, CHERP, CHTOP, CIRSR, CKAP2, CKAP2L, CLK1, CMAS, CMSS1, COIL, CPNE3, CPSF1, CPSF2, CPSF3, CPSF6, CPSF7, CSNK1A1L, CSNK1E, CSNK1G3, CSNK2A1, CSNK2B, CT45A6, CTCF, CTDP1, CUL7, CWC25, CWF19L2, DAB2IP, DAXX, DCAF13, DDB1, DDX10, DDX17, DDX18, DDX21, DDX23, DDX24, DDX27, DDX31, DDX3X, DDX41, DDX46, DDX47, DDX49, DDX5, DDX50, DDX52, DDX54, DDX55, DDX56, DEK, DEPDC1, DEPDC1B, DHX15, DHX33, DHX35, DHX37, DHX57, DHX8, DIDO1, DIMT1, DKC1, DLG3, DNAJA1, DNAJC9, DNTTIP1, DNTTIP2, DRG1, DYNC2I1, DYNC2I2, DYNLL2, DYNLT2B, E4F1, EBNA1BP2, ECT2, EED, EEF1A1, EEF2, EFCAB7, EFTUD2, EHD1, EHMT1, EHMT2, EIF1AX, EIF2B1, EIF2B2, EIF2B4, EIF2S2, EIF3E, EIF4A1, EIF4A3, EIF5A, EIF5B, EIF6, ELOA, ELOB, ELOC, EME1, EMG1, EPB41L4B, EPB41L5, ERCC3, ERCC6, ERH, ERMN, ESCO2, ESF1, ETV1, EXOSC10, EXOSC2, EXOSC9, FAM120A, FAM133B, FAM76B, FAU, FBL, FBXW4, FCF1, FIZ1, FLYWCH1, FMR1, FNBP4, FRG1, FRMD5, FTSJ3, FXR1, FXR2, FYTTD1, GAPVD1, GAR1, GATA6, GATAD1, GATAD2A, GEM, GLYR1, GNAS, GNL2, GNL3, GNL3L, GON4L, GPATCH1, GPATCH4, GPATCH8, GRWD1, GTF2B, GTF2F2, GTF2H2, GTF3C1, GTF3C2, GTPBP4, H1-0, H1-10, H1-3, H1-6, H2AC20, H2BC18, H2BC21, HCFC1, HDAC1, HDAC2, HEATR1, HEXIM1, HIC2, HMGA1, HMGA2, HMGXB4, HNRNPC, HNRNPH1, HNRNPK, HNRNPM, HNRNPU, HOXA5, HP1BP3, HSP90AB1, HSPA1B, HSPA5, HSPA8, HSPA9, ICA1, IFRD2, IGLL5, IK, IMP3, IMP4, ING5, INO80B, INO80E, IQCB1, IRAK3, IRS4, ISG20L2, KAT7, KATNA1, KATNB1, KDM1B, KDM2B, KHDRBS1, KIF18A, KIF18B, KIF22, KIF23, KIF2A, KLF12, KLF16, KLHDC4, KNOP1, KPNA1, KPNA2, KPNA4, KPNB1, KRI1, KRR1, KRT1, KRT10, KRT14, KRT2, KRT79, KRT9, L3MBTL3, LARP7, LASP1, LENG8, LIAT1, LLPH, LSG1, LSM11, LSM14A, LSM14B, LTV1, LUC7L, LUC7L2, LUC7L3, LYAR, LYSMD3, MACROH2A1, MAGED2, MAP7, MAP7D1, MAP7D3, MARCKSL1, MARK1, MARK2, MARK3, MATR3, MAZ, MBD3, MBD4, MCPH1, MDK, MED4, MELK, MEN1, MEPCE, MFAP1, MICAL2, MICU1, MKI67, MKRN3, MORF4L2, MPG, MPHOSPH10, MRFAP1, MRPL19, MRPL22, MRPS12, MSL1, MTA1, MTA2, MTBP, MTCL1, MTCL2, MTF2, MTREX, MUS81, MYBBP1A, MYC, MYH16, MYO1C, MYO1D, MYO5B, NAA11, NAA40, NACA, NAP1L1, NAT10, NCAPD3, NEK2, NF1, NFKBIE, NFKBIL1, NFX1, NGDN, NHP2, NHSL3, NIFK, NKAP, NKAPD1, NOB1, NOC2L, NOC3L, NOC4L, NOD1, NOL10, NOL11, NOL12, NOL6, NOL7, NOLC1, NOM1, NONO, NOP14, NOP16, NOP53, NOP56, NOP58, NOP9, NPM1, NRDE2, NSRP1, NSUN2, NSUN5, NTHL1, NTNG1, NUCKS1, NUFIP1, NUFIP2, NUMA1, NUMB, NUSAP1, NXF1, NXT1, OBSL1, ODF2, OTUD3, PABPC3, PAK1IP1, PATZ1, PAXBP1, PCBP1, PCBP2, PCID2, PDCD7, PDZD2, PES1, PFN2, PHC2, PHC3, PHF3, PHF6, PHF8, PHRF1, PIMREG, PINX1, PIP5K1A, PKD1L2, PLEKHO1, PLK1, PLRG1, PMCH, PNLIPRP2, PNN, PNO1, POLDIP3, POLR1A, POLR1B, POLR1C, POLR1E, POLR1F, POLR1G, POLR2H, POLRMT, POP1, POP4, PPAN, PPIB, PPIH, PPIL4, PPP1CB, PPP1CC, PPP2CB, PPP2R1A, PPP2R2A, PRC1, PRDM10, PRDX1, PRKCI, PRMT5, PRP4K, PRPF19, PRPF3, PRPF31, PRPF38A, PRPF38B, PRPF4, PRPF40A, PRPF6, PRPF8, PRR11, PRRC2A, PRRC2C, PSIP1, PSMA8, PUF60, PWP1, RAB11A, RAB11FIP1, RAB11FIP2, RAB11FIP5, RABEP1, RABL6, RACGAP1, RACK1, RBBP4, RBBP6, RBBP7, RBM14, RBM15, RBM17, RBM23, RBM25, RBM26, RBM27, RBM28, RBM39, RBMX2, RCC2, RCL1, RECQL4, REEP5, REPIN1, REXO4, RFC1, RFC2, RFC3, RFC4, RFC5, RIOK1, RMP64, RNF112, RNF138, RNF2, RNF220, RNPC3, RNPS1, RO60, RP9, RPF1, RPL10, RPL11, RPL13, RPL13A, RPL14, RPL15, RPL17, RPL18, RPL18A, RPL19, RPL21, RPL22, RPL22L1, RPL23, RPL23A, RPL24, RPL26, RPL26L1, RPL27, RPL27A, RPL28, RPL29, RPL3, RPL30, RPL31, RPL32, RPL34, RPL35, RPL36, RPL36A, RPL36AL, RPL37A, RPL38, RPL39, RPL4, RPL5, RPL6, RPL7, RPL7A, RPL7L1, RPL8, RPP30, RPS11, RPS13, RPS14, RPS15, RPS15A, RPS16, RPS17, RPS18, RPS19BP1, RPS2, RPS23, RPS24, RPS25, RPS26, RPS27, RPS27A, RPS3, RPS3A, RPS4X, RPS5, RPS6, RPS7, RPS8, RPS9, RRP1, RRP12, RRP15, RRP1B, RRP36, RRP7A, RRP9, RSBN1, RSBN1L, RSL1D1, RSL24D1, RSPH4A, RSRC1, RSRC2, RUVBL1, RUVBL2, SAMD1, SAP18, SAP30BP, SART1, SCAF11, SCAF4, SCAMP1, SCAMP2, SCAMP3, SDAD1, SENP2, SERBP1, SERPINB8, SF1, SF3A1, SF3A3, SF3B1, SF3B2, SF3B3, SFMBT2, SFPQ, SFSWAP, SGO1, SGO2, SIM2, SKP1, SLC1A3, SLC3A2, SLIT2, SLTM, SLU7, SMARCA1, SMARCA5, SMARCC2, SMU1, SNAI2, SNAPC1, SNIP1, SNRNP200, SNRNP27, SNRNP40, SNRNP70, SNRPA1, SNRPB, SNRPD1, SNRPD2, SNRPD3, SNRPE, SNRPF, SNRPG, SNW1, SON, SP2, SPAG11A, SPATS2, SPATS2L, SPICE1, SPOUT1, SPTAN1, SPTY2D1, SREK1, SREK1IP1, SRP14, SRP9, SRPK1, SRPK2, SRRM1, SRRM2, SRSF11, SRSF3, SRSF6, SRSF8, SSRP1, STEEP1, STX12, STX7, SUB1, SUGP2, SULF1, SUPT16H, SURF2, SURF6, SUZ12, SYMPK, SYNGR2, TAB3, TAF1, TAF13, TAF1B, TAF1D, TAF2, TAF3, TAF4, TAF5, TAF6, TAF8, TAF9, TASOR, TCOF1, TERF1, TFB1M, TFIP11, TFRC, THAP11, THOC2, THOC5, THRAP3, TICRR, TMA16, TOP1, TOP2A, TOP2B, TOP3A, TPX2, TRIM21, TRIM28, TRIP12, TRMT112, TSNARE1, TSPYL1, TSR1, TSR3, TTC3, TUBA1B, TUBB, TUBB4B, TXN, U2AF1, U2AF2, U2SURP, UBR3, UBTF, UCHL5, UGT2A2, UMODL1, UPF3B, USP16, USP36, USP39, USP7, USP9X, UTP14A, UTP15, UTP18, UTP23, UTP25, UTP3, VAMP7, VAMP8, VARS2, VEZF1, VIM, VPS13C, VTN, WDR12, WDR3, WDR33, WDR43, WDR48, WDR5, WDR75, WDR76, WDR77, WDR82, WDR83, WIZ, WTAP, XAB2, XPNPEP3, YBX1, YWHAE, YWHAQ, YY1AP1, ZBED6, ZBTB10, ZBTB21, ZBTB7A, ZC3H13, ZC3H4, ZCCHC17, ZCCHC4, ZFC3H1, ZFP2, ZFP64, ZFP91, ZGRF1, ZKSCAN4, ZNF121, ZNF146, ZNF189, ZNF22, ZNF264, ZNF275, ZNF281, ZNF282, ZNF316, ZNF398, ZNF444, ZNF451, ZNF462, ZNF512, ZNF512B, ZNF526, ZNF574, ZNF579, ZNF593, ZNF638, ZNF644, ZNF649, ZNF652, ZNF653, ZNF658, ZNF664, ZNF670, ZNF691, ZNF723, ZNF724, ZNF768, ZNF771, ZNF787, ZNF837, ZNF92, ZNHIT3, ZNHIT6, ZSCAN26, ZXDC
